Paper: PMC8917718
Source: Rummagene, which extracts columns of genes from supplementary tables. Genes are given as human symbols even where the study used another organism, and not in the table's order.

Column: 12885_2022_9347_MOESM2_ESM.docx-0-gene
Caption: A total of **1**  Additional file 2
Genes (13): CSF3R, KIT, IDH1, ASXL1, JAK2, IDH2, BCORL1, EZH2, KRAS, CEBPA, FLT3, ETNK1, CALR

Column: 12885_2022_9347_MOESM2_ESM.docx-0-gene_1
Caption: A total of **1**  Additional file 2
Genes (9): ZRSR2, SETBP1, PHF6, U2AF1, TP53, TET2, WT1, NRAS, PTPN11
